Paper: PMC12518536
Source: Rummagene, which extracts columns of genes from supplementary tables. Genes are given as human symbols even where the study used another organism, and not in the table's order.

Column: 42004_2025_1687_MOESM2_ESM.pdf-2-NELFE
Genes (6): DDX4 EP300 EWSR1 FUS LEO1 PAF1
